Paper: PMC13662719
Source: Rummagene, which extracts columns of genes from supplementary tables. Genes are given as human symbols even where the study used another organism, and not in the table's order.

Column: v1.xml-Table_1-Gene_Symbol
Genes (7): PDGFRB DHRS3 CD200 SULF1 EMCN HPGD CRHBP

Column: EMIDDT-26-E18715303393363_SD1.pdf-2-Gene_Symbol
Genes (14): CSRP1 ARHGEF3 CHI3L1 CD200 CRHBP AKR1B10 CDKN1C EMCN CDH10 C14orf132 DHRS3 CETP C7 DHCR24

Column: EMIDDT-26-E18715303393363_SD1.pdf-3-EML1
Genes (29): RARRES2 IQGAP2 FAM153A PDGFRB HPGD RRM2 MTHFD2 SNCA MXRA7 ETNPPL MCM6 NELL2 SEMA3G ITGA8 NDNF LUM RRAS SPOCK2 EXPH5 LOX NFE2L3 PRSS16 S100A2 SERPINE2 KBTBD11 RASGRP1 LDB2 NR3C2 PCOLCE2
